Source: Rummagene, which extracts columns of genes from supplementary tables. Genes are given as human symbols even where the study used another organism, and not in the table's order.

Genes (39): ACTR2 AKAP13 CDCP1 CMTR1 DHX58 FNDC3B FOS FRMD4B GBP1 GBP2 GOPC HERC6 IFI27 IFI44 ISG15 KLRC3 MAFB MSRB1 MX1 NTN4 OAS2 OASL PARP14 PCNP PHF6 PTGS2 RAB3D RNASE6 RNF213 SARAF SGK1 SLC25A20 SLF2 ST6GALNAC2 STAT1 TENT5C UBE2J1 WDFY3 XAF1
Column: pntd.0004731.s007.xlsx-Sheet1-Unnamed_1
Caption: Forty-two of these genes also showed significant changes in abundance following vaccination (**S6 Table**)  Overlap of genes with significant changes in transcript abundance following vaccination and correlated with median neutralizing antibody titers on day 30.(XLSX)  Click here for additional data file

Genes (534): AASDHPPT ABHD17C ACKR3 ACP3 ACTR2 ADAR AIF1 AKAP13 ALG13 ALOX5 ALOX5AP ALPK1 ANK3 ANKIB1 ANKRA2 ANKRD26 ANKRD46 APOL6 APPL1 AQP10 ARG2 ARHGAP33 ARL4A ARPC2 ATAD1 ATAD2 ATF2 ATG12 ATP13A1 ATP5MG AZIN1 B3GNT5 B3GNT8 BACE2 BCL2A1 BCL2L11 BIRC3 BLOC1S1 BLOC1S6 BMI1 BMX BPNT2 BRI3 BTBD3 BTG1 BUB3 CA8 CAMK1G CASP1 CBR4 CCAR1 CCDC159 CCDC88B CCNC CCNE2 CCNG1 CCNJL CCNL1 CD163 CD1C CD300LB CD44 CDC50A CDC73 CDCP1 CDR2 CDYL CEBPD CENPC CENPE CEP120 CEP83 CFAP97 CFD CHD6 CHI3L1 CHMP2B CHORDC1 CKAP4 CKLF CLEC4A CLEC4G CLIC1 CMPK1 CMPK2 CMTM8 CMTR1 CNIH1 CNN3 COL15A1 COL9A2 COX16 COX7B COXFA4L2 CPD CPSF1 CREBL2 CREBZF CRISPLD2 CRY1 CSTA CSTF2T CTDNEP1 CTNNB1 CTTN CUL4A CXCL10 CYB5R1 CYP3A5 CYP4F2 DCAF12 DCK DENND4A DGAT2 DHRS7 DHX58 DMD DMTN DMXL1 DOK5 DONSON DQX1 DR1 DRC12 DUSP1 DYSF E2F3 EFHD2 EIF2AK2 ELMOD2 EMB ENPP4 ERC1 ERI1 ESCO1 FAM111B FAM234A FAM3C FAM81A FBXO28 FBXW11 FCGR2A FCGRT FCN1 FGF9 FIGNL1 FNDC3B FOS FRMD4B FYB1 G3BP1 GABRE GBP1 GBP2 GCA GDI2 GK GLCCI1 GLMN GMFB GMFG GNAQ GNG11 GNMT GOPC GP9 GPCPD1 GPSM1 GPX4 GRAMD4 GRHL1 GRN GSN GTF2E1 H2BC5 H4C12 H4C14 HAS1 HBQ1 HCAR2 HDAC9 HECW2 HERC6 HEXIM1 HGD HGF HHEX HINT1 HLTF HNRNPH1 HNRNPH3 HOPX HSBP1L1 HSPH1 IFI27 IFI27L2 IFI44 IFI6 IFIT1 IFIT5 IFITM2 IFITM3 IFT80 IKZF5 IL1R2 IL1RAP IL1RN ING1 IPMK IRF7 ISG15 ITGA2B ITGA6 ITPR1 JCHAIN KBTBD6 KCNH5 KCNJ15 KCNMB4 KCNQ1 KEL KIF11 KIR2DS2 KLF15 KLF9 KLRC3 KNL1 KTN1 LAMA3 LAMA5 LARGE2 LDB2 LENG8 LGALS13 LGALS3 LILRA1 LILRA3 LMAN1 LNPK LONRF3 LRP11 LRP4 LSR LST1 LUC7L3 LYPLA1 MAFB MAN1A1 MBOAT7 MDM2 MEPCE MGRN1 MICAL3 MIER3 MME MMP1 MMP9 MPZL2 MS4A6A MSRA MSRB1 MTF2 MUC19 MX1 MXI1 MYEOV MYL12A MYL9 MYLK NAA50 NAB1 NAP1L1 NBEA NCF4 NCKAP5 NET1 NEXN NFE2 NFIA NFIB NFYA NFYB NNT NOL8 NPAT NR3C1 NTN4 OAS1 OAS2 OASL OC90 OGFRL1 OLIG2 OSBPL10 OSBPL5 OTUD6B OXR1 P4HA1 PABIR2 PADI4 PAQR9 PARP10 PARP14 PCMTD2 PCNP PDE12 PDHX PDK4 PDLIM7 PDP1 PDZRN3 PF4 PF4V1 PGD PHF20L1 PHF6 PIK3C2A PIKFYVE PKD2 PLAC8 PLBD1 PLCB1 PLEKHA1 PLSCR2 PLXNC1 PM20D2 PMAIP1 PNN PNRC2 PPAT PPP2CA PPWD1 PRC1 PRDM1 PRNP PROCR PRPF39 PRPS2 PRSS3 PTBP1 PTCH1 PTGS2 PYCARD PYGL QPCT RAB31 RAB3D RAC1 RAD50 RALB RALGPS1 RASSF7 RBM27 RBPJ RBX1 RDH12 RELCH RFX7 RGS19 RHOG RIGI RMND5B RNASE6 RNF11 RNF138 RNF213 RNF24 ROM1 RPL27A RPL38 RPL41 RPLP1 RPS20 RPS27 RPS29 RPS3A RPS7 RRBP1 S100A11 S100A3 S100A6 S100A8 S100A9 S100P S1PR2 SARAF SCAF8 SCCPDH SEC23A SEC23IP SELENBP1 SENP6 SERP1 SERPINB1 SERPINB10 SESN1 SF3B1 SGK1 SH3BGRL3 SH3BP5 SIGLEC5 SIRPA SIRT5 SLC19A2 SLC23A1 SLC25A20 SLC25A32 SLC2A5 SLC30A5 SLC38A2 SLC39A6 SLC4A7 SLC66A3 SLC7A9 SLF2 SMARCC1 SMC3 SNAP23 SOCS5 SOD2 SON SORT1 SOWAHD SOX4 SP1 SPTA1 SQOR SREK1 SRRM1 SRSF5 SS18 SSPN ST3GAL4 ST6GALNAC2 STAG2 STAG3 STAT1 STEAP4 STK17B STK26 STT3B STXBP6 SWAP70 SYNGR4 TALDO1 TANC1 TCF12 TCTN1 TCTN2 TENT5C TET2 TG TIA1 TIPARP TK1 TLR4 TLR5 TMEM121B TMEM123 TMEM161B TMEM165 TMEM168 TMEM205 TMEM64 TMEM86A TMF1 TMTC4 TMX3 TNFAIP6 TNFSF13B TNRC6A TOMM20 TP53I11 TPD52 TPST1 TREML1 TRIM13 TRIM29 TRIM5 TRIM58 TSC22D3 TSPAN9 TTC3 TTC32 TWIST2 TXN TYMP UBALD1 UBE2J1 UBE2O UBE4A UBL3 UBL5 UBL7 UBQLN1 UCK1 USP1 UST VAT1L VAV2 VCAN VCL VCPIP1 VEZT VWF WASHC4 WDFY3 WSB1 XAF1 YOD1 YWHAQ ZBTB10 ZBTB11 ZBTB16 ZBTB44 ZBTB47 ZC3H7A ZDHHC20 ZDHHC23 ZEB1 ZFAND5 ZFP36L2 ZMAT1 ZMIZ1 ZNF146 ZNF267 ZNF367 ZNF500 ZNF594 ZNF608 ZNF770 ZNF837 ZNFX1 ZRANB2
Column: pntd.0004731.s003.xlsx-Sheet1-Unnamed_1; pntd.0004731.s002.xlsx-Sheet1-Unnamed_1
Caption: the placebo (n = 5); these genes were included in this list (S1 and **S2**)  Baseline-transformed (average of d-11 and d-2) relative transcript abundances (log2) by animal for 595 differentially expressed genes after TDV vaccination.(XLSX)  Click here for additional data file

Genes (112): ABHD5 ACOT7 ADAR ARAP2 ATF3 ATP13A1 BARD1 BATF2 CCL3 CD68 CENPE CLEC7A CMPK2 CMTR1 CNP COL11A1 CORO2A CRISPLD2 CSRNP1 CX3CR1 CYP4F2 DTX3L EIF2AK2 FPR3 GAREM1 GBP1 GBP2 GCA GCH1 GK GM2A HECW2 HELZ2 HERC5 HERC6 HOOK3 HSPA1A HSPA1B IFI35 IFI44 IFI6 IFIH1 IFIT1 IFIT3 IL1R2 IL1RN IRF7 ISG15 ISG20 KCNQ1 KCTD14 LAP3 LGALS8 LGALS9 LIG1 LPL LRRN1 LY6E MACF1 MAFB MOB3C MOCOS MOV10 MPZL3 MR1 MT1G MT1H MTARC1 MX1 MX2 NAGK OAS3 OASL OGFR PARP10 PARP12 PARP14 PARP9 PDGFRB PHF11 PLA2G4C PLAAT3 PLSCR2 PML QPCT RHBDF2 RIGI RNF213 RTP4 SAMD4A SDC3 SECTM1 SLC25A16 SPATS2L SPTLC2 STAT1 STAT2 TIGD7 TMEM140 TNFSF13B TNK2 TPST1 TREX1 TRIM21 TRIM5 TSHZ3 UBE2L6 USP18 USP42 XAF1 XRN1 ZBP1
Column: pntd.0004731.s006.xlsx-Sheet1-S5_Table
Caption: of 4 animals. Unsupervised hierarchical clustering of these genes revealed 3 clusters (Fig 4B, **S5 Table**)  Fold-change over time of significant genes in Clusters 1–3 for animals in the placebo (PBS) group following wt DENV challenge.(XLSX)  Click here for additional data file

Paper: PMC4877054
